Paper: PMC10327220 (part 10 of 11)
Gene lists read by software from the paper's tables and supplementary files (Rummagene). Names were converted to human gene symbols, whatever the organism studied; row order is not kept.

Column: media-2.xlsx-Table_S39-BL2
Caption: in each subtype. Complete lists of genes and their frequencies are provided in the **Supplementary Table S1**
Genes (1048): UBQLN4, UROS, WRN, DSP, TMEM94, GZMB, PRPH, FANCG, GLB1, INPP5D, RAC1, KDM5B, B2M, ITGA2B, FANCC, COMT, IRF3, SERPINA5, TOPORS, UBE2I, BCL2, SRSF10, OBSCN, CDK4, SHH, TGFB3, CYP2E1, TRIP13, UBE4B, TBX3, NOTCH1, VIM, GAK, FBXW7, LCMT1, TFPT, BLVRB, TSPAN31, S100A2, CHD9, RBBP4, CCL8, MYL1, DKK1, ARSL, GLA, C5, CXCL1, SERPINB4, COL7A1, COL2A1, UPK3A, THYN1, TRMT112, VAV1, ACTN1, CGA, SMAD9, EXPH5, GOLM1, ATP2A2, CSN1S1, RTN4, SERPINB3, GPC4, CER1, JUN, SLC25A4, LALBA, SLC11A2, E4F1, H2BC21, ICAM1, RAF1, REST, PROP1, DAPK2, SPI1, CCDC85B, SIRT1, SDC3, NFE2L2, INPP1, PAK4, PRMT5, CA9, GINS4, GNA15, UGT1A8, CRK, STAMBP, IL17A, STRN4, IKZF1, CYP3A43, ID1, CLGN, NKX2-1, GLO1, PGC, MAPK14, ITGA6, ABI2, SORBS2, CCL24, NR3C1, SFN, SPARC, CP, HAX1, ADCY8, ID2, TRAF2, CEP350, AMPD2, UGT1A6, PRM2, IL5, PRSS1, F13A1, GLDC, SIX5, SERPINA3, GNAI2, IRF5, INHBA, MYC, LAX1, IGF1R, BAMBI, SYT1, TTR, TBL1XR1, PPP2CA, IRF1, DMD, CR2, VIP, UBE3A, PILRB, SERPINE1, COPS5, SELL, BLNK, OXT, MSX2, WIF1, MYOC, KHDRBS1, MCM2, CCL14, BTK, PRMT8, HIPK3, CCL19, CALM1, FCGR3A, YWHAQ, TRMT61A, VSNL1, CTSL, MAPK13, CYP1A2, RBM39, GOLPH3L, NDUFS7, APOE, VRK1, MRE11, PTGS2, MMP8, BGLAP, KCNJ6, TGFB2, PLXNB1, YTHDC2, CYP11B1, FGR, PRKCI, FGF20, YY1, CCNA1, CYP3A4, NR2C2, AGBL5, IL11, LGALS8, DEFA4, GTF2F2, TAF1, PDIA3, HDAC9, RIGI, APOH, PRKCB, PPL, CTSG, CENPA, TNF, LDHA, AOC3, PIK3CG, A2M, ARID3B, HSPD1, AZGP1, TGFBR2, F2, TGFA, NCOA3, AGR2, CASP1, IL2RB, DHRS2, PTGES2, COL18A1, FBP1, LAMA3, NR4A1, TRIM28, KLF6, PLD1, LRP6, WNT2, BRCA2, ROBO4, CX3CL1, COL4A1, TLE5, MAPK8, CSNK2A1, FOSL2, HOXA1, PLG, IGF1, CXCL5, AMPD1, PBK, PSMC5, PRAME, MAF, CBLC, PIK3R1, NGDN, SGK1, PLAUR, TBX21, EPHA2, PPBP, CYP4A22, NUAK1, ZFHX3, RBBP8, AKR1B1, FOXA2, GCLC, CLDN3, PRKCA, INHBE, MDM2, ACVR2B, RPS6KA3, RAD51, INCENP, RAC3, MTHFSD, CACNA1A, CXCL8, FPR2, CCL7, CRYAB, BIRC5, LGR5, APOBEC3B, SIRPA, DUSP4, LDLR, CEBPB, COL11A1, TNFSF11, EDN1, SPRED2, CD19, CASP8, JAK2, PTH, RAB3D, SYK, TP73, MIS12, CCR1, WAC, STOM, POLA1, NOS2, SLC35E1, MYBPC3, SERPINF2, KLHL18, SKA1, NFYB, UGDH, CPS1, FOXM1, ITGB2, HDAC2, SMAD3, TNFAIP1, ALPL, APP, TBXAS1, ZAP70, TFF1, LGALS7, ABLIM3, LAMB1, NME1, TUBB3, TAF7, PDGFA, PAX5, TGIF1, LAMC1, STUB1, CD247, SARDH, DUSP6, AMH, EZR, CYP3A5, MTREX, TUBB2B, FRK, DKK2, PLCG1, NACA, H2AX, DES, GRB2, GNAT3, MMP1, ROCK2, GPC1, DCN, OSBP, CYP7A1, PKP2, TNFRSF11B, SULT1E1, RBM34, CCR6, SERPINA6, GRK4, SORT1, RPH3AL, FZD8, FLNA, AKR1D1, NOTCH2, CLDN1, MCM10, HCFC1, ZNF557, TRAF3IP2, ORM1, RPL5, TUBG1, ENOX1, GALNS, CXCL3, PPM1B, SRGN, SLC27A2, STAT3, TRIB1, TIMP3, TUBGCP4, AP2A2, NFATC1, ARRB2, JUP, NPPA, MSH2, UGT1A9, S100P, KRT8, RIBC2, EN1, TTN, ASPM, ST3GAL4, DSC3, MTMR11, FUT7, TIMM13, ODC1, SLAMF1, MMP10, MXD1, TNNT1, VAV3, F3, HNF4G, FAM50B, VHL, HSP90AB1, SERPING1, FYN, LNPEP, IL22, IL2RA, S100A13, INHA, CAV1, RPL21, KRT6A, KCNIP1, F2RL1, GAL, SEC31A, LCN2, TRMT11, AKT1, SH2D1A, DYNC1I1, SMAD1, NCOR2, NPM1, POU2AF1, WASHC3, OLFML3, FGB, DEFB4A, POU2F2, CDT1, METTL2B, PLK1, RAD21, S1PR4, MCM4, TGFBR1, CYP4A11, TGFBI, PPARGC1A, CCDC106, COL1A1, CCR8, HAL, CPE, IFNG, FOSL1, CALML3, FRYL, HDAC1, KLHDC10, MADCAM1, DIS3, TOM1L1, HOMER3, C1orf216, MAP1LC3B, TTK, DTL, FGF2, DMWD, NRIP1, KCNK3, HSD17B6, SDC2, TERF2IP, EMD, EGR1, RUNX2, NR0B2, CA2, PCSK1, PIK3R3, CLU, TNFRSF11A, FGL1, CCR4, HSPA5, PRMT3, CUEDC1, CDK5, SMARCD1, CCL5, PRDM10, GSTZ1, CCR2, TAC1, CTSS, CD81, F5, KHDRBS2, RAB3A, YIF1A, NEDD8, LCT, TM4SF1, EED, SRF, EP300, HNF4A, ZNF274, MAPK11, CBX4, NEFL, IVL, CCR5, WDHD1, PNOC, E2F4, CBS, MAFK, TPM1, KRT15, DHRS3, HSF1, SULT2B1, NOL4, AR, SPEG, BMP2, MAPK9, DUSP1, PDK2, THOC1, OTC, OSGEP, CXCL6, RNH1, BARX1, TLE1, INSIG2, LRP5, CSF2, MYBPC1, SRD5A1, MAD2L1, H3-4, HRAS, CXCL13, CPN1, LGALS3BP, ELN, CXCR2, RPS6KA2, BCAN, AK2, NUCLEOLIN, PRDM1, WNT5A, FAS, IL24, ODAM, WDR45, CCR3, PRKAR1A, F8, ETV7, MEF2C, CCL20, CCL22, KRT7, KIF18A, GRHPR, SP1, LPA, TCAP, GADD45A, FGG, PROC, PLCG2, CCNB1, GINS3, KCNJ15, CEBPG, TGFB1, SNTB1, SHCBP1, BRCA1, ALB, TPCN1, S1PR1, CCL15, ZMIZ1, IL6, BAZ2A, CDK2AP1, KRT5, ZFP36L2, HPGD, GPRC5A, IL1B, SMURF2, DHCR24, TNNI2, NRP2, PRIM1, MMP9, MMRN1, PLAT, VEGFA, PTGER4, IFI27, PLAU, TAP1, TNNT3, TJP1, NFASC, CCND1, CASP3, MMP14, UGT1A7, HSD17B7, POMC, PLA2G4A, PER1, HSD3B1, CXCL10, GATA2, GFI1, MYLK, LIG1, BTRC, UGT2B28, KRT6B, COPS7A, ITGB4, NOD1, INPP4B, FOS, MMP7, CXCR3, ELAVL1, CBL, TLR8, HCLS1, PON1, USF2, PPP2R1A, PMAIP1, KPNB1, PLSCR1, CCNT2, SKIL, CSNK1G1, UGP2, RASSF7, MGLL, LOXL2, DGKQ, MCM5, SMAD4, IRAK3, AREG, TMEM140, RPS6KA1, FGFR1, VEGFD, TNFRSF10B, MDFI, FHL2, MYOD1, RBM17, SEMA3A, BLM, TIMM9, MTDH, CLCA2, ABI1, KNG1, ANXA1, MMP2, PDE1A, AK5, RGS1, INSM1, ATF3, CDKN2A, ITGA5, CD79A, CD38, ATP7A, TRIP10, PTPRZ1, VCAN, UBC, KAT6B, SPRY1, HMOX1, JUND, KRT1, MAPK6, UGT1A10, KRT19, CDK8, PMCH, MKS1, MTA1, TPD52L1, PF4, LAMB3, CEBPE, KLF1, RAP1A, CXCR4, TOP1, NHERF1, ZNF595, COL13A1, PEG10, DSCC1, RFC4, CXCL12, CYP2A13, MUC7, OAZ3, WNT5B, TMC7, IL1RN, ORC5, GALNT12, CAMK2B, DCX, UTP18, CXCR6, TNNI3K, FXR2, XCR1, HABP4, EFNA1, PPP1R13L, CHGB, ARRB1, CCNA2, SPDEF, OGDH, TJP2, UXS1, CSPG4, KAT5, CEBPD, KCTD3, TSC22D3, RUNX3, PAGE4, PRDM2, PPM1D, EGFR, MYB, TNC, SLC6A9, GCLM, PYCARD, CXCL11, ITGAV, TIMP1, COL9A3, SYNPO, MATK, BGN, KIF23, TRA2B, SLC16A6, ALOX12B, CXCL2, PIM2, RELA, KREMEN2, IRAK4, CD27, NID1, IL10, EFNB2, YBX1, TMEM212, PDK3, PTPRC, LTF, SRC, NCAM1, MYH2, YWHAH, FCER2, ACVR1, ATIC, TP53, SPAG7, CYP3A7, CCL16, E2F3, DDC, IL1RAP, ELF3, SDC1, BAG1, DGCR6L, KPNA6, RRAD, YOD1, CXCR1, FPR1, GRP, WWC1, RACK1, FOXA1, CTNNB1, RXRA, PSMD1, SP3, CCL21, PTH1R, FN1, PLCB4, TRAF3, SMARCB1, CDH1, C4BPA, BCL2L1, IL12RB2, RRBP1, PNPLA3, TF, NUDT18, AKR1B10, FGF8, UTS2, SSBP3, COL1A2, OPRK1, MUC1, NLRP2, CYP2C19, OBSL1, MAPK7, SHC2, UPP1, IL13, ERBB2, TERT, TCF4, CD4, GSTP1, LEPR, CD3E, BLK, GDF9, NR4A2, NDC80, LCK, CYP1A1, IGFBP7, ERBB4, SPIB, SST, CREB1, CDC42, WNT1, CNOT6, SH3GL2, TNFSF9, MAP3K13, BMP4, CHEK1, EPS15L1, CTH, KRT17, HTT, MAPK10, PDCD6IP, CYP2D6, CFL1, TMEM45A, PTK2, HEMK1, PIK3CA, E2F1, CD44, KRT4, OCLN, PPP1CA, RBL1, FST, SYCP2, PAK1, KLHDC2, COL4A3, PCOLCE, LPL, LAMP1, SUPT16H, FAF1, CX3CR1, BCL10, SRP72, RGS20, CORO1A, LRP1, IL1A, IL12B, RAB40C, NQO1, ESR1, LEP, PTBP1, UGT2A3, GUSB, COL4A4, CEP55, KRT81, CYP2C8, IL12RB1, PRKRA, S100A10, GREB1, TLR4, CTBP2, PPP1R2, EREG, ALDOB, CA12, JUNB, ZNF718, NOC2L, PRKACA, HCK, CCR7, TRADD, RCC1, CTCF, KRT18, TCF7L2, SELENBP1, LYN, ITGA4, ITGAM, PTGES, CNTN2, SMAD2, PIK3C3, TOLLIP, PROS1, PLPP2, FBXL18, FEN1, UGT1A1, ITIH2, COL17A1, TNIP1, KLK3, HSPA8, SPTLC2, DNM1, CCR9, UBE2K, PTTG1, ETHE1, NFYC, YWHAZ, TLR3, LFNG, UGT1A5, ZNF580, RPS7, IFI6, TBP, LCAT, STAT4, C5AR1, SNCA, PRKCZ, SMARCA4, CALR, IL1R1, CDC20, SETDB1, FZD10, HGS, RIPK2, CYSLTR2, SDC4, SNTA1, PGS1, CRYAA, LAMC2, OGDHL, TRAF4, ARNT, VPS39, ITGAL, XCL2, HELLS, EYA1, SLC16A3, SPINK1, HMGB1, RB1, NTS, B4GALT1, VTN, MET, BCL11A, GRK5, PDZK1IP1, APOA2, PPARG, IL18, HGF, PRKCQ, IRF4, TXNDC9, FBLN1, TNNI3, MAD2L1BP, MMP13, RECQL, POLA2, IKBKG, RBBP5, BDNF, NFKB1, GRB7, FZD1, RIF1, CTSK, ALDH3A1, MNDA, IDH3A, PRL, AGT, CDKN1A, CYP7B1, SELE, NCOA2, MAPK1, HSPA4L, HIF1A, HNMT, FEM1B, EZH2, CDK2, S100A8, NFATC2IP, HSD17B2, LCP2, KLF5

Column: media-2.xlsx-Table_S39-LAR
Caption: in each subtype. Complete lists of genes and their frequencies are provided in the **Supplementary Table S1**
Genes (862): SRPK2, PRODH, CEL, TGFB1, C5, EIF3F, PIK3CB, FABP3, GSK3A, AKR1C3, NOS2, ETV7, ITGA2B, SSBP3, SERPINB9, SRD5A1, IRF3, ADH1B, CA6, OTUD7B, DAB1, E2F1, HSD17B12, CREBBP, BCAN, FANCC, YWHAZ, MTA2, ANXA1, AP1G1, NDC80, NFATC4, TP53, EGFR, COL2A1, AFP, UNC119, ARNT, DYRK4, ATM, LIN7B, COL1A1, SPTBN4, SNUPN, PPP3CA, RALYL, IGFBP4, PBK, GCG, SIX1, DUSP4, PRKAA2, GSTZ1, CSH2, APOE, COX17, ITCH, PLEKHA5, TIMP2, CTCF, GRIN2A, NOL3, TAF6, C1QB, PAK6, ENC1, ALDH1A1, NHERF1, AGTR1, CCNG1, SLPI, RRM2, DLG1, CDKN1A, FOXA2, ATXN2L, SHANK1, AGR2, LNPEP, PIAS2, PKIA, TBK1, RAB40C, SYNJ2, LAMA1, ZNHIT3, RGS16, DCX, CDC20, VIM, MTR, SMAD3, TINF2, ACP5, DDC, PIK3C3, IRS2, C1orf216, EP300, FOS, FOSL1, CPS1, RHO, PHB2, TLR4, CCNA2, TYK2, ARHGAP24, ANGPTL4, HSD17B8, GHR, GSR, LPL, NOS3, GRP, NOS1, SMURF2, RXRG, USP9X, ANAPC5, CSNK2B, PIK3R3, TAF1B, TNFRSF1A, IL1RN, UBE2A, SERPINF2, FHOD1, CNOT6, ZAP70, ITGA6, DHRS2, SSTR3, SOSTDC1, PLA2G7, DPP4, PRMT7, NFATC3, BMPR1B, HMGCR, RPS3, PRKCA, KNG1, GSTM3, AKR1D1, GABPB1, NCBP2, CYP2J2, BCL6, FOXA1, TIMP1, MMP2, AKR1C4, TH, KYNU, TTK, DLG4, CRIP1, HSPA2, REN, TGFBR3, ISG15, ITPR3, UCHL5, HSPG2, ADRA2A, CYP11B2, GSTM4, CENPE, CXCL5, SDC2, ALOX15B, PLCB2, TMPRSS2, CYP2C8, SMARCA4, GNMT, NEDD4, IGF1R, PPARGC1A, CSDE1, HNRNPC, CETP, HMG20B, PI4K2A, DUSP22, FAH, LIPE, H2AC11, PLA2G2A, SPTAN1, IGF1, OGDHL, CTSD, TNR, DDR1, JUN, APOC3, ME3, MAFK, MIF, CSHL1, PLIN1, MXD1, PDE4DIP, FZD1, POMC, YAP1, PMCH, GRB14, TREM2, PTGS2, TNFRSF11A, CHST11, DLGAP5, TFAP2B, WNT11, PSME3, FBLN2, IRF6, CCNE2, TAT, BLVRB, MUC4, UTS2, CR1, TRIP10, TEAD3, DAXX, RPA1, TFAP2C, SOX10, IL10, CYP2C18, UCP2, UGT2B4, CDK5R2, BGN, CD36, ASPM, UBC, ATP6V0A4, CYP7A1, EDN1, PLA2G4A, TYR, SRPRA, RARA, MCHR1, PPARG, TEP1, FGB, ATF1, LDB1, AP2M1, NR4A2, MMP8, ACSL3, KRT20, HDAC6, HSD17B6, JUND, OSBP, COASY, NPY, ARRB2, GRB2, MDFI, PCNA, CHN1, AR, ALK, ESRRA, ALAS1, UBE3A, MYC, ACACB, GRB10, HSD17B4, BMP2, GCLC, SELP, NCK1, ENTPD3, FTH1, GNA14, LYN, CDH1, CXXC1, FAM107A, DHCR24, HPGDS, FGFR1, CDK1, PIP4K2C, CCR1, AURKB, UGT2A1, HMGCL, GSTM5, EXOC5, NRG1, EIF3H, F2, GNA15, RBM41, SF3B4, MAT1A, NHLH2, DLG3, ME1, BDNF, CTH, NR1D2, MYO5A, SUMO3, GRK3, GAPDH, HGD, GALNT2, PGC, MAPK10, INPPL1, TRAF2, VAV2, PNPLA3, CTNND1, TUBA1A, ACTN2, TNF, IL33R, PLA2G3, GALNT10, TPO, CYP4A11, NR2C2, CCDC85B, TXN, CYP2C19, UGT1A5, ITGB4, BMP7, CD4, S100A2, PRKACA, DRD2, PTEN, UGT1A6, MAPK11, SLC18A2, PLAU, BMP6, ENOX1, ETNK2, AKT1, HNF4A, SSTR5, MYOD1, BRCA1, CRP, GNB3, ERG28, GSTM1, PML, GHSR, RAD21, PDPK1, CALCA, MYOC, CCKBR, POP7, NR5A2, GRIK2, LMO3, CCR5, ITGAV, MAST1, TNNT1, GNB1, NEK3, ERBB3, ARSB, CKM, VHL, BTRC, ASRGL1, OXTR, MAPK7, MLYCD, CRH, GAK, WWP1, ICAM1, KRT5, UGT2A3, SETDB1, NOC2L, ZCCHC14, ALDH1A3, IRX4, FOSL2, AKR1B1, PRKCG, HMOX1, ITGB5, NTRK3, EGF, CYP19A1, CDK7, NCOR2, TAS2R13, CSRP3, RCHY1, GALNT4, TK1, PGK1, GOT1, EPOR, PI4KB, TYROBP, LRP2, ACSL1, FAAH, RORA, CYP2A6, TUBGCP4, HDAC1, PTN, CTSG, HK3, CSNK2A1, MMP13, RABAC1, FASTK, PLG, RFX5, NPY5R, PAPSS1, BCL3, VCAN, PLCB4, KIF13B, UGDH, TSC22D4, IPO4, CARM1, CDH2, KHDRBS2, FGF1, CTTN, ALOX5, PSCA, NFE2L2, CSF1R, MGLL, STAT3, GDF15, RGS20, GSTA3, TRIP13, PFDN1, AGPAT2, CTNNA2, GRN, ITGA5, TEK, CARTPT, SNTB2, MPO, FASN, ELL3, A2M, BCKDK, NRIP3, PTX3, CRMP1, TNFSF11, GNAI2, AZGP1, ADCY2, YWHAQ, GNGT1, UGT2B28, SRD5A3, DUSP10, CYP2B6, PITX2, EN1, ATF3, NMU, EIF4E2, ZBTB43, ABI2, RAC3, AGRP, GUSB, ESRRG, EZH1, APOB, INSM1, NOTCH1, PLA2G6, SPTBN2, ZBTB16, GRIA2, ELF3, S100P, TFF1, UGT1A9, LEP, EREG, ACAA1, COPS5, MED1, EIF3I, RXRA, HPD, CCL7, XBP1, PAICS, STAT5B, KLK2, KCNQ2, KLK3, SERPINA5, PRPF31, FABP4, CHP2, EDNRA, CREB1, PTPRZ1, CRIP2, GALNT1, NPY1R, ZYX, GNG13, MDM4, SFN, PLCB3, RNH1, PKLR, SULT1E1, GRIP1, PITX1, FGFR4, NR0B2, TLE1, PSEN1, CALCOCO2, DCTN2, SYT17, LDOC1, FPR3, EPHX1, SIX5, ALDH6A1, GSK3B, CYP3A43, ITGB2, ALB, EGR1, GNB2, NXF3, CCDC33, ALOX15, PICK1, HADHB, ITGAM, GALNT6, EXOC3, FGR, AUH, AKR1C1, PIK3R2, PLAUR, PTPRS, SELENBP1, SHC1, CD44, CFD, MDH1, WNT5A, MPI, DLD, LHX2, GALNT12, GRK2, ADRB3, H2AX, ILK, ESR1, ADIPOQ, CTNNB1, ALDH1B1, DOCK3, HSD3B1, GAL, CBL, EPHA5, LCT, KRT18, C5AR1, CCL3L1, GADD45G, HLCS, EPHA4, GSTP1, PTK6, BSDC1, UGT1A7, RETN, GRIP2, AMD1, CYP3A5, PDE8B, EPHB1, GPD1, IGF2, IL6, PDYN, ZMYND10, ATP6V1G1, NRIP1, SEMA3A, GADD45A, CYP4A22, CDK5, GTF2H1, CRK, SRC, SDC4, GNG3, GFI1B, PDCD11, DKK1, MLX, HDAC2, ACAT1, PTGS1, FXR2, NFASC, IFIT2, SEC61B, MAP3K14, OLR1, DLK1, SP1, IKBKG, LIPG, FGG, STAT2, SIVA1, SLC9A1, PLCB1, TPCN1, FBP1, COPS6, HTR1E, SETD2, GRB7, GPC4, FYN, QTRT1, MDH2, CTNNA1, GH1, JUP, HSD17B2, IGFBP3, CDK2, STS, LRP1, CPE, NR0B1, HSD3B2, ACADL, C3AR1, KDM5B, PRC1, NCOA2, SERPINH1, IL13RA1, RAD51, KRT1, UGT1A10, GNAT3, CCND1, EGR2, GNAZ, PAPSS2, OXT, HSP90AA1, PTGFR, EEF2, SYK, WIF1, NUBP2, INS-IGF2, REST, COMT, AKR1B10, FEM1B, ARSL, HSD11B1, FANCA, F5, SYCP1, DGAT1, GK2, TOP2A, GOT2, GNAO1, SIRPG, PTAFR, C3, STX2, SREBF1, BATF, ACVR1, S100A12, PIN1, SULT2B1, CSNK1E, MMP1, SCD, KRT19, ARL3, CYP1A1, CYP27A1, NCDN, DSP, CBS, DYNLL1, S100A8, CSAG2, CTBP1, PRDX1, FGF2, DEFA1, PRLR, BTK, MAFB, TJP1, CYP3A4, KRT15, HMGCS2, PRKG1, ADH6, CTNND2, NRAS, PNLIP, CXCL8, CSH1, CS, DYNC1I1, GSTK1, ARSF, NEDD8, ARF3, GPC3, PCK1, UGT1A8, PTGDS, ERBB2, KCNMA1, CALM1, SART3, MMP9, ACSBG1, RXRB, PHC2, SCNN1B, SYNPO, LIPF, HOXB6, ACOX1, FADS2, CSNK1G1, NES, MAGEA12, NCAN, CYFIP2, FGL1, PC, DYRK2, UGT2B17, CYP1A2, BCAT1, ADCY8, PNRC2, NCAPG, ERBB4, PLEKHF2, GPX3, PLEKHA6, NRP1, THAP1, CALR, PTHLH, TRIM37, GFPT2, PTK2, ADORA2B, SREBF2, IGFBP2, BCL2, SEMG2, CCL17, HSD11B2, PLCG1, NGF, PDK4, PSMC5, SRF, UGT2B15, SCGB1A1, ACSM1, PCSK1, CSN1S1, TRPV6, CYP17A1, RND1, CHGB, CEBPB, MAPK1, NR3C1, ADRB2, DUSP3, CKB, ABCC2, NEK2, CYP11A1, INHA, NRCAM, DES, AKAP5, SERPINE1, ACACA, SSTR2, ELANE, IGFBP6, LPA, GSS, KCNJ3, MBNL3, KIF4A, CAV1, HCFC1R1, FGF23, PSMD10, GOLGA5, KCTD15, CCL3, RET, MUC1, HIRIP3, PAX6, GLUD2, VCAM1, EIF4B, COL1A2, TRIP6

Column: media-2.xlsx-Table_S39-Mes
Caption: in each subtype. Complete lists of genes and their frequencies are provided in the **Supplementary Table S1**
Genes (1666): H2BC21, ADCY2, TGFB2, FABP4, SMAD9, EEF1A1, LATS1, RBM38, PGD, HAGH, LTF, LY6H, PI3, DUSP3, APOA1, TTN, POLR2D, PTN, FASTKD5, CACNA2D1, ATF4, DYRK1B, MAP4K1, CCR1, PDE4D, VEGFD, NPM1, XIAP, CDK9, FGF9, IARS1, MAPK1, EEF1E1, BCL2L1, NTS, FZD10, DSG1, F5, ID1, KAT5, CXCL8, F2R, APCS, NPY5R, PLCB2, ENPEP, GNG12, MAPT, CDC45, MAGEA9, FABP3, CXCL13, MCM5, RNF40, TTBK2, CDK5R1, RAD21, GFAP, SNCA, PSPC1, CD4, GAD1, CCR3, ATM, PDGFA, CSN3, MTMR4, CRYAB, VEGFA, EIF2AK2, PCM1, PTHLH, XRCC4, WNT3, LPA, NEFH, BUB1B, SSTR2, SPAG7, ADH1B, MCHR1, MAGEA6, ADRA1D, SYN3, CDC37, CARHSP1, STAT1, ADORA1, UBC, FHL1, RAB3D, PRKCI, CCN1, DGAT1, ACAD8, PBK, ADRB3, CMA1, ABHD4, MAPKAPK2, MAGEA4, MAP3K11, IER3IP1, HLA-E, ZNF23, ZNF345, SCT, PLA2G5, GRK6, FGFR2, CTBP2, ESR1, AGR2, LEPR, HSPA2, RGS14, LDLRAP1, TMBIM1, PSMA2, CD8A, DAB1, PIK3CA, GHRHR, RNF130, STMN2, CARD8, C7, CA12, HCRT, HLA-B, SDC4, NCOA4, ACVR1, IAPP, HNMT, CSNK2B, UCHL5, PLD1, CDSN, TNNT1, AK5, GPR17, ZYX, LIPC, RPL8, TGFBR1, MST1, MEP1A, CDC6, RUNX2, EGF, ZCCHC8, PC, TFF2, CDK2, AMPD1, MX1, NOTCH1, CAVIN2, CDKN2A, IKBKG, NPBWR2, CDK7, CCNA2, RING1, CCND2, CCR2, NOL7, PIP5K1C, TOP2A, PPP1R13L, MPDZ, ARHGAP1, HIPK2, CLIC1, SNX6, LUZP1, CES1, SP2, THBS1, DLG4, SUMO1, TNC, ALAS1, GRP, CDT1, ORC1, TUBG1, RYR2, CDC42, FGR, PI4K2A, NTF3, PSEN1, PLCD1, ESRRA, OTUD7B, JAK2, PDK2, LARP4, TNFRSF14, SERPINF2, ZBED1, FGF3, PPP1CC, ZNF580, TRAK1, PSMD10, FGF8, EYA1, MYH7, CUX1, EGFR, MAP4K5, ACP1, TPD52L1, MYL11, CR2, BAHCC1, BMP4, TNNI3, CXCL3, ADM, HCK, KRT5, PRKCA, MFNG, NCAPG, COL17A1, GINS2, EFNB3, MYO7A, CCN2, ALDOA, AKR1A1, KLRC1, RUNX1T1, FOXA2, NFKB1, ALPP, SET, VASP, GRIN2A, RPS2, BCL11B, KLK3, TTF2, KLRC2, GABBR2, PRL, FKBP1B, PCP4, CXCR6, TRAT1, ETS1, PFDN1, UBB, BSG, CAT, TK1, ABAT, TYMS, MAPK10, STK32B, TMPRSS3, ATF1, ERCC2, SPTAN1, NOS2, SMN1, CSRP3, CYP1A1, CXCR1, KNG1, ALB, MYO3A, TF, SPARC, NCOA2, HSPA8, PTK2, HSP90AA1, PHOX2A, CD247, CLU, BRCA1, BLK, ETV4, VTN, HADHB, PKD2, ERCC1, APBB1, ARHGEF6, MMP1, TNIK, CARTPT, TAT, EXOSC5, PTGDR2, CALCA, TMSB4X, MDH1, NME3, NHERF1, UBASH3A, CD63, ORM1, SST, BCR, XRCC6, IGF1, CDK10, OPRD1, GRAP, C8B, RBM19, MAOA, NRXN1, TAC1, AKTIP, EPB41, SELE, SIRPA, POLE3, CRIP2, PSMD13, SCD, S100A10, ADCY3, MGST2, MED18, NR2C2, ATF2, HBEGF, DVL3, PRKACG, CDKN1A, DES, ENTPD4, TNFRSF11A, WNT5A, CAMKK2, SEMG1, SERPINB2, STOM, SFRP5, TAC3, TNFRSF11B, PAK6, SLC22A11, TNF, TLE2, PLAU, MYLK, DHCR24, BCKDK, FASTK, APOH, SNX4, XRCC3, ACO1, ADRA2C, GPT, AKAP12, RXRA, TREX1, NGFR, SLC18A2, HERC5, SLC17A2, VCL, DNMT3A, MAOB, L1CAM, VPS13A, ALDH6A1, MBL2, ACSL5, ILF2, NAP1L1, CLPB, TGFB1, HDAC2, CXCL14, RPS6KA4, MICA, INTS1, PRKCQ, ACVR2A, WIF1, PIK3C2G, CUL4B, PDE9A, CLK1, TTC31, USF2, ECSIT, TSC2, IFIT1, CFLAR, NPY, SPI1, FZR1, CTNNA2, LYST, SMARCC1, TH, LGALS3BP, ANXA2, MAP2K7, NTSR1, SLC27A5, MYH6, NOTCH3, NR1D2, BFAR, PRLR, STAP1, CDC7, RXRB, SMAD5, RELA, DKK2, PLK1, LRP5, WNT10B, TBL1XR1, FZD5, STAT5B, ERBB2, NPAS2, AGTR1, UBE2L6, HTR2A, FRZB, SSTR5, SOCS1, ERBIN, PPP1R12A, B2M, RPS6KB1, PRKACA, TYRP1, LYPLA1, CYP2C8, CDK12, MAP2K2, ACVR1B, H3-3B, DHRS2, CDC25A, MDFI, GRK4, PNRC2, A2M, SP100, H6PD, CD19, MATN2, EREG, BCL3, REN, CREM, MYOZ2, SCRT1, SHC2, ACACA, GATA2, UNC13B, CCR4, ESR2, GRK2, UBE2A, SCGB1A1, CACNA1D, CER1, SQSTM1, PRKCG, PKM, GSTA1, KCNA4, SAP30BP, POU6F1, CEACAM1, HIRIP3, MAML3, EP300, SYK, ABI2, ZNF274, KIF18A, KRT17, PAK1, ARHGAP17, H2AC8, CAV3, RPL4, KIF23, IRAK1, HEY2, TAF7, UGT2B28, EIF4G1, EIF4E, TCAP, RORA, NR1H2, CBL, GTF2B, NT5E, PIK3R2, VIP, MMP2, NFE2L2, KLF6, AKAP11, PITX1, ITGB4, LEP, GNA15, NDC80, PRKAR1A, MEF2A, EFNA5, PTPN11, TFF1, CLASP1, NFATC4, GPC1, IL12B, SMAD3, CKM, FPR2, CETP, CDC25C, PIM2, BCAN, ISG15, CAMK2B, CCND3, SRC, MAFK, ZAP70, TERF2IP, VLDLR, NAP1L2, H2BC12, FSTL1, SH3GL1, MDH2, MYOD1, IFI27, CHRD, PPARGC1A, TPM1, ARNT, FST, IRS2, PIAS3, URI1, TNFSF11, CANX, NGF, RB1, UBE3A, PRR15L, KCNK3, MAP3K5, KIT, GRK5, GPC3, NME7, CENPE, GRIA4, FOXI1, KLKB1, SLC38A12, DCN, OBSCN, SMC2, TSPO, PDE3B, KRT13, CSK, AVPR2, MME, MYBBP1A, GRWD1, NEDD4L, NUCLEOLIN, PFN1, APOD, GNAI3, RAPGEF5, CALB1, MYBL2, MAPK8IP2, POLR1C, IDE, ENG, BMAL1, SP1, ACTN2, IL5, COL2A1, TOB1, BEST1, IL17B, PITX2, CHRM4, CCK, BCHE, CBX1, FLNA, CYP3A5, PNRC1, PTGS2, AFG3L2, SEMA3C, SORBS2, UTS2, SSX3, PLIN1, AP4S1, FRYL, CEL, RIGI, UCN, CDC34, LASP1, RNF34, HRH3, MEP1B, PHEX, MECP2, CCNA1, PIM1, MYC, PPIE, LCK, NRIP1, MED14, TXNIP, CA2, H2AC11, MCM6, HMGA2, SKIL, GHRH, UBE2D2, SMAD1, STXBP1, PLPP1, NKX2-1, MAP2K1, TCF12, PRKCD, GFRA1, GPD1L, DUSP10, PTGER3, ACTG1, STK17A, RAI1, EAPP, OASL, NCOA3, RAN, HDAC7, SYT1, ATF6, FER, SPOP, TRIP10, PPARG, TCF20, BMPR2, SCTR, DMD, TMOD1, SYNJ1, PTPN21, HDAC4, PRNP, TIMP1, FANCC, TBP, KLF4, BMPR1A, SHC1, TGIF1, DGKE, SORT1, PLEC, MED21, ACTA1, ST6GAL1, NRP2, SPEN, LGALS8, SYNJ2BP, NOL4, WASL, MLX, EXPH5, CSNK1D, CA9, ALDH1A3, ERH, SKAP1, PTPRO, ARSL, POLD2, GNAI1, RAF1, RBL1, FGF6, CTTN, APLP1, ANPEP, YWHAB, AJAP1, MMP9, PMCH, WNT11, VDR, SH2D4A, APC, ZBTB16, VAMP5, ACTB, PSMA6, PAF1, FGF4, TAF9, RAC1, RPS15A, CDKN2C, HTR2B, BMP7, PRB3, IL1RN, CCL19, PTH, ADAM23, GC, AP2M1, TLE1, USP18, ALDH9A1, AKR1B1, EZH1, METTL5, MAPK13, CCL2, COMMD3, OIP5, MINK1, ATP6V1E1, FZD2, FBXW7, CSF2RB, MYBPC1, PIP, SNF8, GIPR, GALNT10, USP6NL, HDAC1, SH3GL2, CYP2B6, NCBP2, SP110, CKMT2, PTPN6, ROCK2, TMSB4Y, MYH2, HLA-C, LGALS7, PCNP, ZNF606, ABCB1, DYRK2, TSC22D3, SYNCRIP, SIK3, CLDN11, XCR1, CD2, MAP4K2, UBE2I, PTPRC, GBA1, EIF3E, ANKS1B, LRIG1, CHGB, CCL20, SERPING1, NUP210, INA, IMPA1, IFIH1, PRPF40A, F2RL1, INHA, CTSS, ARRB2, NR2E3, HNRNPM, H1-1, KCNB1, CUL3, PLCG2, IL7, PLCB3, OXTR, GAB2, CDH1, HSPB2, ALDOC, BAD, ENO1, GNAS, PAK4, CHEK1, ENTPD3, PLA2G10, GRIN2D, CSN1S1, PCDHA4, GAST, TCEAL2, RAB2A, TGFBR3, ATF7IP, NEK3, RPL10, TTR, MDM2, TBX3, UBE2V1, HRAS, CACNG2, EIF5B, VWF, P2RY6, CXCL9, GCG, LIPG, EPB41L2, CXCL11, SATB1, KIR2DL3, GAL, NTRK3, CADPS, CPNE6, PLA2G7, MTOR, LAS1L, PSMD1, RUNDC3A, MCM4, PPM1B, GAPDH, USP14, PCBP3, RANBP9, CTNND1, NOTCH4, ALPG, BMX, CHAD, MUC7, ZNF8, AURKB, MYL4, ROR1, TRIM48, TBC1D2, GNGT1, INS-IGF2, EEF1B2, E2F1, SRP72, SMURF2, MED13L, CNTN1, RSAD2, PTPRZ1, CSTA, AR, CXCL5, YY1, PAFAH1B3, GSTA3, ADIPOQ, ODC1, CAPN3, TAF4, BGN, MYBPC2, AKR1C1, FGFR1, SMAD6, ADRB1, DHX29, NDUFS3, CAMK2G, VIPR2, MAP2, BMP5, NTRK2, CDK3, COTL1, AKAP5, GRB2, KAT2A, TGFBR2, YWHAQ, HSD17B8, BRF1, ALDH3B2, MAPK6, BMPR1B, ITGA5, LGALS3, PTGES, PLCE1, SUMO2, SHH, KHDC4, AURKC, YWHAE, MYOG, CP, ERBB4, SMURF1, LRP2, SELP, ECT2, TNNT2, PECAM1, BAMBI, MYL2, APPBP2, CDC20, ISL1, IL2, MOS, NEK2, CNNM3, RPS6KA1, LRP6, PDPK1, VPS28, SLC17A6, RASA1, FLOT1, PDZK1, S100A9, CALM2, AGTR2, AKAP10, DYNLL1, CSNK1G1, SIN3B, COL4A4, PRKN, MUC4, GIPC1, UQCRB, TGFB3, IFITM1, PDE2A, XBP1, AMHR2, GLDC, AKT3, COPS6, GSTM2, CYP2E1, PLEK, AK1, AOX1, PRUNE2, CCDC6, IL6ST, CREB1, MLPH, TSPOAP1, FHL2, MAP2K4, CAV1, MAPK8IP1, RNF43, CALCRL, MYL3, CYP2J2, CREBBP, SLK, SCARB1, TTC27, AMH, PLEKHB1, HNRNPD, SOX10, CORO2B, NUDT21, WDR74, ZHX2, YTHDC1, IRF7, FPR1, TNNC1, SSX2, TFAP2A, GCLC, TBL3, HSPA5, COL18A1, MAPK7, CASP3, ADRA2A, MAGEA12, RNF138, EDN1, RYR1, MTA1, SERPINA5, IGF1R, WDR48, FZD7, GNB5, MSLN, TPM2, NUP107, NEB, SMAD7, CSNK2A2, UCHL1, AK2, HGS, PARP6, PKP1, S100A4, ADRB2, DYRK4, ANK3, PLSCR1, POLR2I, AHCY, GNB2, UBE2B, SREBF2, CSN2, BRCA2, NFASC, SHMT2, BCL11A, MAPK9, RBL2, GSTK1, S100A7, TFG, SART3, HCLS1, MED17, LIFR, FMOD, POU2F1, PFDN2, GLS2, FBP1, FASN, PLA2R1, FSHR, IL1A, GNAZ, MUC1, ACVR2B, LRPAP1, CPSF1, RAD54L2, GRIA2, FHL5, DAPK2, TFPI2, FANCF, PKP2, SCN5A, TEAD1, JUN, CRKL, DGKD, CXCL6, CALCR, DLG5, NOC2L, ASF1A, HDAC3, ACE2, SLC25A42, SMC3, COPB1, SERPINA4, TCF4, ARL6IP4, AHSG, MC5R, PPBP, MAPK11, CCL16, TSPAN4, ANK1, SNAP25, CYP24A1, CACNA1C, NFATC2IP, TP53, JUND, SUPT4H1, NR3C1, GALNT14, PKLR, GHSR, WNT2B, GPC4, MAP2K3, PRPF4, ADCY10, IGSF1, CDKN1B, NR1H4, MATN1, SFN, MYLK3, CD36, SERPINA3, RPA1, XRCC5, TRAF2, DHX9, PTEN, DCK, DLX5, CRK, B4GALT1, FGFR4, PRMT3, PTGDS, CDK5, ASTE1, DSC2, ADAM17, LMO2, MAFF, CALM1, MC4R, IFI44L, LALBA, HOMER2, MSX2, SGK3, AKAP1, KIDINS220, RHOD, CACNA1A, AFP, PLA2G4A, PRKACB, GNRHR, DLK1, RAE1, MAGEA11, MAPKAPK5, TM7SF3, VIM, RPL3, CXCR2, SMARCB1, FGF18, HLA-DRB5, SND1, LDB3, PLA2G2A, COL9A2, DSP, CASP1, GNAL, TUBB3, PACS1, COPS7A, MDM4, IRF3, BCCIP, TRAF3, TSG101, KLRC3, KIF5B, SOCS6, MYOZ1, TJP2, TFAP2C, XK, FOSL1, PIAS1, SPHK1, TGM2, LCT, BRF2, HIF1A, CBFB, EPHA4, RACK1, EHHADH, BTBD1, PDE4C, RALBP1, DEFB1, IL1B, MYF6, TFDP1, GNRH1, SPIB, IRS1, GATA3, IL2RB, CCND1, ANKRD1, CX3CR1, RUFY2, DYNC1H1, PRKCZ, GOLGA5, INHBB, SF3B5, SREBF1, TRIM24, SIX3, C8orf33, STAM2, PLK4, DKK1, GK2, KLHL18, FGF2, IVL, CSNK2A1, RAPGEF1, S100A11, HLA-DRB1, USP11, PPP1R2, STK16, COPS5, SKP2, AGT, NPR2, TRIM29, RPS26, CYP4A22, GALT, VCAM1, RXRG, MAGI2, HDAC5, GPAA1, OAS1, DGKZ, MAPRE1, MEOX1, DKK4, BACH2, PLCB1, FYN, F3, RBM15, TLN1, TBC1D10B, FOS, PPP3CA, PRAME, ADAM15, IL15, OPRM1, GIPC2, CDKL5, COPS7B, RPS6KB2, BTK, NFYC, STK10, DVL1, ACTL6A, MCM2, FGF1, CTNNB1, STUB1, FGFR3, CHRM3, HGF, ECH1, FGFBP1, TBK1, SAFB2, RRAS, GTF2H1, PCSK1, IL1RAP, SHMT1, RGS2, LAMA5, MYOC, POLL, PTCH1, MYH9, RAD9A, FOSL2, HLA-A, HSD17B2, MAGEA3, NMBR, FAF1, POU2F3, TXN, ACAT2, CSAG2, CLUL1, HCRTR1, SMAD4, SRF, BAG1, TNFRSF1A, MOG, ACTC1, ABI1, PDGFRA, JUP, CDK16, GTF2F1, RPS6KA2, HLA-DRB3, FOXA1, DYNC1I1, CXCL1, RDH11, HBP1, PSENEN, GRB14, CGA, HNF4A, MEF2D, LPL, MGP, RAB3A, PRDX1, SCN3A, MAP3K13, KLRK1, KDR, UNKL, TMEM140, FYB1, CFAP45, KHDRBS2, INHBE, SMPX, IRF4, PEX5, MSX1, DRD3, PDIA2, PTH1R, NR1D1, HCFC1, CTBP1, ITGA1, RNF125, WNT1, MAPK3, KLRC4, HPRT1, ALK, ACSL1, PLCG1, PIK3CB, NEUROD1, ID2, TRMT61A, NCOA6, TERF2, DBN1, ASPSCR1, STAT3, NIPBL, CALCB, MAPK8, TTK, SSX4, CTNND2, SCG3, PPARD, COL4A5, CPT1A, HMGA1, CSNK1A1, APP, OXT, FIP1L1, CRH, APOC3, PEG3, DCTN1, P2RY1, LHCGR, CLDN1, EIF4A2, ANG, PON1, SRD5A1, KRT6A, ACTA2, CEP135, SULT1E1, ATP6V0A4, BLNK, MAX, BCL6, EWSR1, GPRASP1, REST, CLK4, LTBP1, SPEG, CREB5, TERF1, PNPLA3, TAL1, MEIS2, CDK6, PAGE4, CCR6, APOE, ARHGAP45, PGM1, CD40, SDC2, FBXO5, SSTR4, EIF4B, IGFBP6, DAB2, PIK3R3, CXXC1, GLA, FANCA, TCF7L1, ST6GALNAC2, PLG, HTR1A, APLNR, WNT5B, ERBB3, UGT2B15, RPH3AL, CD79A, XAB2, CHEK2, H2AX, INSIG2, LCN2, ABCC2, UBQLN4, HLA-G, LMO4, CEBPB, ADCY1, MAP3K7, CSDC2, SNTB1, MMP3, COL1A1, KLK2, TDRD7, GALR1, SIRT1, IFNAR1, LDLR, SIT1, CPOX, MGLL, ESRRG, GHR, ID3, FN1, HOXA5, TRIP6, TGFA, GOT2, RAD51, PXN, COL4A3, PCK1, EDN3, MAGEA2, SOCS2, CENPF, COQ8B, GABBR1, UNC119, PDE3A, TNNI3K, MXD1, C5, YWHAZ, NOS1AP, POLR2E, SLC9A1, FEM1B, CDH5, LOXL2, CENPA, YWHAH, ACACB, DNM1, WNT2, MAST2, NCOR2, PRKAA2, IL6, HDAC9, FABP1, SOX2, TG, DRD2, SLAMF1, SLC17A9, TYROBP, SEPHS2, MACF1, NOTCH2, HNF4G, SOSTDC1, ZBTB3, MOGS, ATXN3, TJP1, SRPK2, XAF1, LZTFL1, LIN37, COL4A1, HELZ, CIAO1, ARG2, RUVBL1, MYL1, ROR2, AGPS, SERPINE1, IFIT2, POLR2F, EDNRB, PENK, CNN1, SUZ12, CXCR4, TRAF6, CHD3, TSHR, SYT11, TOP3B, KPTN, ARAF, OPRK1, COL9A1, ALDH2, ANXA1, EXOC2, CDH2, FRAT1, FAM50B, DSC3, RGS20, PARK7, NCAN, EEF1D, TMPRSS2, CYP3A43, RET, BMP2, HSD17B1, ABL1, ADCY8, PRKCE, CBX5, CAMK2A, CTSG, VAMP3, RGS4, HSP90AB1, SNRPD2, UGT1A5, FGF20, C1QB, DCX, DAXX, KCTD15, CTCF, HSF1, APOB, MMRN1, ALDH1A1, ATN1, ACTN4, PRDM10, DVL2, UXT, CUBN, GPX2, AKT1, FZD1, MEF2C, PRMT1, FES, GLB1, RCHY1, EIF4EBP1, GCM1, PROC, NPPC, GSK3B, CXCL12, CBFA2T2, CDK4, ETS2, FADD, SRRM2, STAT5A, KRT1, MYBPC3, LIG1, ELL2, NMU, PTPN12, KLRD1, XCL2, SIRT6, MYB, GSTM4, CDC73, BRS3, ALDH1A2, CYSLTR1, TRH, DLG2, NCK2, MET, MMP7, POMC, LIPE, PSEN2
